Paper: PMC3303935
Gene lists read by software from the paper's tables and supplementary files (Rummagene). Names were converted to human gene symbols, whatever the organism studied; row order is not kept.

Column: v1.xml-Table_1-Unnamed_0
Genes (8): TLR1, TLR2, TLR3, TLR4, TLR5, TLR6, TLR7, TLR9
